Paper: PMC7412862
Gene lists read by software from the paper's tables and supplementary files (Rummagene). Names were converted to human gene symbols, whatever the organism studied; row order is not kept.

Column: main.nxml--Gene_overexpressed
Caption: were found to be specific against molecular subtypes and would benefit subtype-specific MCC patients (**Table 1**)  Gene overexpressed in each MCC molecular subtypeSubtype ISMARCA4CDKN2AAURKABRCA1MCL1FGFR2Subtype IIMETSMOPDGFRA
Genes (9): AURKA, BRCA1, CDKN2A, FGFR2, MCL1, MET, PDGFRA, SMARCA4, SMO
